Paper: PMC11866823
Gene lists read by software from the paper's tables and supplementary files (Rummagene). Names were converted to human gene symbols, whatever the organism studied; row order is not kept.

Column: 40246_2025_730_MOESM2_ESM.xls-GSE165784-Unnamed_6
Genes (284): PALMD, HMOX1, ALOX5AP, KLRB1, FCGR3B, MYL9, HLA-DPA1, CST7, GZMA, CXCL2, ITGA6, H1-5, C1QB, CD69, MYO1B, LDHB, PLAC8, RAD51AP1, APP, CDK1, TUBB, CD1C, CLDN1, IFI30, ENO2, STMN1, OXNAD1, LCK, GZMB, A2M, SEC11C, MARCO, CENPE, LTB, STK17A, HLA-DRA, IER3, SLC2A3, SCIN, SMC4, COL1A2, MXD1, RAMP2, CXCL8, CENPK, COL3A1, PRSS23, NUCB2, COL4A1, RGS1, NRP1, S100A4, HMGB1, SSR4, THBS1, IL3RA, CFP, FABP5, IFIT3, OLFML3, TXN, IL1B, ID2, SERPINF1, IDH1, SLC38A1, CLEC4E, NCKAP5, TNFSF10, SLC2A5, XBP1, RASD1, F13A1, VWF, JCHAIN, RGS2, LIPA, CREG1, SLAMF7, TCF4, TENT5C, H2AZ1, IL32, TIMP1, GAPDH, FUCA1, NUSAP1, PYHIN1, TSPAN13, H1-3, ALDH1A1, H1-4, PTGDS, APOC1, CEP55, H4C3, ACTA2, GNG11, TM4SF18, TUBA4A, RAB32, CD3D, LTA4H, C12orf75, H1-2, IGFBP7, CD14, TAGLN, BCL2A1, CLSPN, CCR2, PODXL, COL5A2, CTSD, TOP2A, HPGDS, S100A6, THY1, SERPING1, IGSF6, IFIT2, SOX4, ATF5, VCAN, ACP5, AREG, NUPR1, TDP2, LGMN, FCGR2B, JAML, ITM2A, GBP4, SPARC, G0S2, PRDX1, HOPX, FBP1, COXFA4L3, S100A8, ETS1, CCDC80, DAB2, DDIT4, CTSB, TPX2, FOLR2, SYNE2, S100A9, CX3CR1, FLT1, CLIC3, ANLN, CD59, APOE, BANK1, LILRB5, PLD3, DSTN, SPP1, SELENOP, LILRA4, CCL8, PTTG1, FTL, COL4A2, SERPINE1, IRF7, MX1, GLUL, CCL2, VMO1, P2RY14, LGALS3, FBN1, C3, SELL, ARHGAP29, GGTA1, CALD1, VSIG4, CD38, STAB1, FCER1A, ASPM, HMMR, HSPG2, TAGLN2, PSAP, CAV1, TUBA1B, CD96, VWA1, FKBP11, LYZ, SULF1, LAMA4, CAPG, LAMB1, PTGS2, ISG20, LGALS2, HLA-DPB1, PKM, SPARCL1, BIRC5, MKI67, IKZF3, PLIN2, IFIT1, FSTL1, NR4A2, RNASE1, HLA-DQA1, CD163, NFKBIZ, CD2, SLC40A1, OCIAD2, IGF1, OLR1, ATF3, CXCL3, CYP27A1, CD7, MT1G, TTK, TIMP3, PLD4, HAMP, CYP1B1, CD52, MNDA, POSTN, CKAP2, S100A12, CCN2, ITM2C, NKG7, HMGN2, APOBEC3A, MGP, TM4SF1, PLTP, COL1A1, FKBP2, ABCG2, TCIM, CLEC10A, FTH1, IL7R, STK17B, PKIB, IFITM2, FN1, ADGRL4, COL5A1, GPNMB, BCL11A, EREG, BGN, CTSL, FCN1, IFI44L, CENPF, RIPOR2, CD3G, CTSS, TPM1, GPR183, CD36, HBEGF, IFITM1, CCR7, IFI27, CD93, ZFP36, TPM2, EDNRB, MSR1, PPA1, C1QC, CTSZ, ARL4A

Column: 40246_2025_730_MOESM2_ESM.xls-GSE189175-Unnamed_6
Genes (184): MT1E, MAPK10, SYTL3, AKR1C2, HSD17B2, MYO1F, RASA3, SLC44A3, ARAP2, APOC3, ADAMTSL2, DNASE1L3, LAMB1, DMXL2, DCDC2, CRISPLD2, SLC13A5, CYP2A6, LONRF3, FGFR2, NOSTRIN, HP, LARGE1, FAT1, CD96, HGF, MARCO, MSR1, RND3, AP2A2, BTNL9, ANK3, RGN, THBS1, C6, KAZN, CASR, ABCA8, PTPRD, ADAMTSL1, GPT2, ANKRD36C, CCDC88A, FABP1, APOC1, ACSM2A, ALDH1A2, PRKN, STAB2, PRKG1, ITIH3, CLU, ABCC2, ATRNL1, GLYCTK, MS4A6A, ZFYVE16, FYB1, ADH1B, GHR, SKAP1, FTCD, APBA2, CYP2B6, ZFP36, TTN, ADAMTS2, DLG2, SLC38A1, TEK, AKR1C8, LIFR, RBMS3, APOB, F8, MYBL1, ADGRF5, SLC22A25, MACROD2, IGFBP2, NEBL, AOAH, CCBE1, CFTR, CES1, PPFIBP1, PTH1R, HRG, PIK3R5, ANXA4, EBF1, MBD4, LDB2, ARHGAP25, C3, CYP3A5, ACSM2B, CSMD1, C9, PTPRB, STEAP1B, SLCO1B1, SLC22A9, AFM, APOA1, EXPH5, NDST3, STOX2, C7, ASS1, ETS1, SSH2, SELENOO, PLA2G5, SLFN12L, DSCAML1, TMT1A, CP, APOA2, TTR, LAMA2, SLC27A2, TENM2, BICC1, LENG8, ASGR1, NBPF12, CR1, ZC3H13, SAMSN1, DENND5B, IGFBP1, ITK, SCD5, DMD, AASS, NSUN6, SLC8A1, RHOB, FYN, KRT7, PMEPA1, PAMR1, GNA14, RBP4, PTPRC, SORL1, IL7R, RAB31, CNTNAP2, ACADVL, CAMK1D, STAB1, CDH19, MAT1A, FLT1, TPK1, HAL, AKAP12, LPA, XDH, CTNND2, LRP1B, HGFAC, PYHIN1, CD163, CD163L1, AGXT, ABCB11, PCSK6, PKHD1, CCND3, SLC4A4, WNK2, MT2A, FAAH2, AMBP, SAT1, CXCL2, HMCN1, TBXAS1, CD36, ITGA4, AGT

Column: 40246_2025_730_MOESM4_ESM.xls-GSE165784-Unnamed_5
Genes (197): STK17B, CD96, NFKBIA, ATAD5, IL2RB, RIC3, ZEB1, TNFSF14, MTRFR, CD7, IL4I1, PERP, PCNA, SKAP1, GPR171, BEX2, TTK, RPL22L1, CD52, CD3G, KIF18A, FBXO5, CCL28, TTN, TUBA4A, SPC25, NUF2, PLAC8, TNF, ISG20, GINS2, JUN, S100A4, TPX2, MYL12A, CLIC3, CEP55, IL7R, FBLN5, PIM2, BIRC3, CD28, NCOA7, H1-2, CD55, RIPOR2, CD82, UBE2S, LTB, RRM1, TK1, DUSP4, XCL2, SYTL1, TUBB, TXK, CCL20, SLAMF1, IFITM2, MCM7, CKAP2, H1-4, H1-3, JCHAIN, SELL, PNP, CCND2, PYHIN1, CCNA2, LCK, PTTG1, CENPM, IRF1, PPA1, SLC38A1, TMPO, ARID5B, ASPM, XCL1, LBH, SKA2, PTMA, ARHGAP11A, ETS1, NFYB, CLSPN, OXNAD1, KLRF1, HPGD, CCDC167, PDCD5, TNFRSF4, CENPF, LY9, S100A6, SOCS2, NLRC3, DUT, CTSW, SYTL2, C12orf75, TNFAIP3, GIMAP7, MPP7, LDHB, FOXP1, SYNE2, SSRP1, ATAD2, H4C3, LMNB1, ARMH1, MSI2, GZMA, DNAJC9, EMP3, RFLNB, CD320, H2AZ1, NDUFAF2, UBE2C, HOPX, KNL1, CBX5, SH3BP5, APOBEC3H, CD2, STK17A, DPP4, H2AZ2, TENT5C, ICAM2, TSHZ2, CALM1, OPTN, HELLS, ABLIM1, H1-5, SH2D2A, TNFRSF18, INPP4B, TC2N, PRAF2, MAD2L1, CCNB1, IL2RA, CCR7, KIF11, TRAF1, FANCI, NUSAP1, TNFSF10, TMEM200A, EEF1E1, MYC, SYCP2, PLAAT4, NKG7, SMC4, CYFIP2, SPOCK2, MYL12B, NPDC1, MCM4, TIGIT, IKZF3, TAGLN2, H2AC20, CALM3, ZC3H8, AURKA, IFITM1, CST7, NCAPH, IER2, RAB11A, TOP2A, CD3D, CD69, OCIAD2, VAMP2, CENPE, IL32, STMN1, CENPN, KIF20B, CA5B, REXO2, SPTBN1, RGS16, HMGB2, NCAPD3, ACTG1, OST4, CENPK, BIRC5, ANXA6

Column: 40246_2025_730_MOESM4_ESM.xls-GSE189175-Unnamed_5
Genes (153): TXNIP, EML4, BCL2, CARD11, CD96, SYTL3, NKTR, BLTP1, TAF1D, ITGA4, MBD5, FNBP4, CAMK1D, LRBA, CBLB, FNBP1, EPS15, AOAH, CYTH1, GPBP1, KMT2E, FBXL17, CEMIP2, IFI16, DOCK2, FYB1, ASH1L, AHNAK, KAT6A, INPP4B, SKAP1, ETS1, SLC38A1, MYCBP2, RAP1GDS1, CASP8, SFMBT2, MBNL1, PTPRJ, PAN3, ATM, PNISR, BPTF, RUNX1, ARID4B, ANKRD12, CLASP1, TBC1D22A, SRPK2, ITK, RASA2, PARP8, VPS13C, RABGAP1L, KLF12, ARAP2, CCDC91, INPP5D, WNK1, MACF1, PCM1, PTPRC, UBR2, HERC1, PRRC2C, CDC42SE2, TC2N, TRA2A, VPS13B, CHST11, ERBIN, PHIP, XRN1, ARB2A, RICTOR, UTRN, CMIP, PIP4K2A, RESF1, CFLAR, MYBL1, STAG1, PCNX1, MBP, IKZF1, ANKRD11, MYO1F, NCOA1, JAK1, PYHIN1, CELF2, STAT4, CCND3, EPB41, HERC4, AAK1, TNRC6B, TRAPPC9, STK4, RNF19A, SETX, DDX17, DOCK10, ARID1B, SMCHD1, PPP2R5C, USP15, TTC17, RASA3, USP25, SCAF11, CHD2, SP100, ATRX, KDM6A, AKNA, ZRANB2, ATXN1, PACS1, ZCCHC7, DOCK8, SMYD3, CCSER2, LUC7L3, IQGAP2, SMAP2, ARHGAP15, BIRC6, APBA2, SSH2, PITPNC1, ANKRD44, NIPBL, AKAP13, PIK3R5, GATAD2B, CNOT6L, SYNE2, PRKCH, RNF213, NEMF, SLFN12L, ITFG1, IL7R, HELZ, BRWD1, KDM5A, ARFGEF1, MAP3K5, GCC2, RBM39, FYN, ZEB1

Column: 40246_2025_730_MOESM5_ESM.xls-GSE165784-Unnamed_5
Genes (98): CD163L1, FUCA1, CTSB, GGTA1, ITGA6, STAB1, LYVE1, F13A1, PDK4, MS4A4A, PSAP, CXCL12, SLC2A5, PLD3, HSP90B1, IL2RA, NRP1, HLA-DRA, HGF, ADGRG6, CTSC, IFIT1, SLC40A1, PLAU, IFIT2, CD93, TNFSF10, ID2, HLA-DQA1, DAB2, OLFML2B, GLUL, IFI44L, HPGDS, CD28, HMOX1, HSPA1A, BMPR2, IFIT3, FOLR2, GM2A, PCDH12, LIPA, VMO1, IDH1, CPM, CFD, C1QB, ALDH1A1, CREG1, A2M, OLFML3, LHFPL2, NCKAP5, CCL8, SLC16A10, LILRB5, PLTP, CCL2, TMEM37, ENPP2, IER3, ACSL1, MX1, CEMIP2, COLEC12, CH25H, IFI6, VSIG4, LGMN, STAT1, CD163, WWP1, GALNT1, CTSL, CTSZ, GBP4, HLA-DPB1, CCDC170, C3, RGS1, C1QC, RNASE1, DST, H1-0, HLA-DPA1, KCNMA1, SERPING1, EDNRB, NCOA7, SELENOP, RSAD2, HERC5, MSR1, GPNMB, CD14, IGF1, IFITM3

Column: 40246_2025_730_MOESM5_ESM.xls-GSE189175-Unnamed_5
Genes (222): SBF2, VPS13C, RB1, TBC1D22A, CPQ, MYO9A, KMT2E, DOCK4, UTRN, KTN1, TCF7L2, EVI5, WDR70, CHD1, FNBP1, MARCO, IFI16, ZMYM2, MYO9B, PNISR, CR1, NFKBIA, ITFG1, HNRNPA2B1, COMMD10, SAMHD1, CD163L1, LIMS1, MRC1, SMCHD1, PLXDC2, AKAP13, LDLRAD4, UBE2E2, PEAK1, RNF130, PBRM1, ARID4A, ZEB2, TPRG1, SMYD3, PIK3R5, AP2A2, AKAP9, BDP1, MYO1F, ELMO1, WDFY3, CTSB, SF3B1, KYNU, GOLGB1, BOD1L1, EPB41L2, SSH2, ATM, ANKRD12, RNF213, RBM47, SPIDR, GCC2, CMIP, EXT1, DICER1, VPS13B, MTSS1, MEF2C, FRMD4A, RASGEF1B, WNK1, FGD4, CELF2, ARAP2, TRA2B, HDAC9, CD163, RBM25, CEP350, ZFC3H1, TIMM23B, CNTLN, DOCK5, TBXAS1, DAPK1, FCHSD2, SASH1, FMNL2, TUT7, DPYD, NIPBL, DOCK10, ATP2B1, ARHGAP25, SUMF1, SNX9, SAT1, PHIP, ATP8B4, PRKN, RBPJ, SLC4A7, SMAP2, ANKRD11, NKTR, COP1, DOCK8, FYB1, IGF2R, BAZ1A, PCM1, PTPRJ, EXOC6B, BRD4, MANBA, TBC1D5, WSB1, MS4A6A, ITGA9, PDE4B, ABR, KMO, ARHGAP15, CNTRL, RAB31, SON, BLTP1, NCKAP5, MACROH2A1, ME1, USP32, PTPRC, ASAP1, DSCAM, TTC3, PIAS1, ITPR2, ANKH, DST, KMT2C, KAT6A, HNMT, REV3L, AP3B1, RNF149, SLC8A1, SETD2, SAMSN1, LUC7L3, PACSIN2, RGL1, DOCK11, TMEM131, BAZ2B, NCOR1, ATAD2B, LCP2, MYCBP2, TCF4, SH3BGRL, IFNAR2, XRN1, FRMD4B, MBNL1, AOAH, CCDC91, TRAPPC9, PTEN, HERC1, HERC4, ZNF609, FNIP2, WAC, ROCK1, NDST3, CFLAR, RAB10, TAOK3, IRAK3, WWP1, CHD9, PKN2, DMXL2, SNX6, EDA, MEF2A, ZFYVE16, SCLT1, PARP14, PPIG, ITSN2, NEMF, JAK1, IQGAP1, USP15, ELF1, JAK2, CCDC88A, PRRC2C, NR3C1, SRRM2, VOPP1, ETV6, ANKRD36C, PRPF38B, TAF1D, SIPA1L1, QKI, VAPA, SLC9A9, TANK, SETX, HNRNPU, GOLGA4, LRRFIP1, ITSN1, MERTK, ATRX, KCNMA1, TNS3, DOCK2, GPBP1, MSR1

Column: 40246_2025_730_MOESM6_ESM.xls-GSE165784-Unnamed_5
Genes (530): CDH2, LIFR, PALMD, AFAP1, SLC39A8, PSMB5, SELENBP1, RHOJ, FITM2, PLEKHG1, RELL1, FERMT2, DKK3, NT5E, EFNA1, OST4, RND3, S100A16, PPIC, PLS3, CDC42EP3, MAGED1, ACTN1, COBLL1, SLC2A6, PHLDB2, PPFIBP1, SVIL, OSTC, EDIL3, IFITM3, SPRY1, GULP1, HHEX, ETS1, MYO1B, MARVELD2, BACE2, FHIT, CKAP4, MGP, FILIP1, CRIM1, ARHGAP42, BEX5, JAM2, NHERF2, MRTFB, NOX4, BEST1, SYNJ2, SERPINE1, C1orf54, IGF2BP3, PARD3, SPTBN1, PRKD2, CCDC167, SMIM10, EPB41L4A, DCBLD1, ZNF415, COL12A1, PLAT, PHPT1, ADAMTSL2, SMAD1, LBH, ICAM2, LDHB, LRRC49, SERPINF1, PFKP, CDA, PRCP, TLCD2, APP, C1orf21, CGNL1, UACA, KCNJ2, SLC39A10, FSCN1, OAF, KRT18, SLC2A1, MYH10, SPDL1, MDK, STMN1, DAB2IP, SHROOM4, HES4, MMP2, ELK3, AR, SNTB2, RGCC, FLNA, ITGA6, ITM2A, FAM171B, TIPE1, WSCD1, IFITM1, CA2, RDX, TCF4, PTMA, CD93, ACOT7, COL6A2, CCN1, UNC5B, IGFBP3, PRAF2, PLPP1, SMAD9, TSPAN6, LHFPL6, AFDN, RHOD, FOXP1, HSPG2, NPDC1, PARVA, SCIN, PDLIM5, ITGA2, SEPTIN11, COL4A2, SYT1, MYO5C, COL18A1, CALU, QPCT, SPNS2, MYL12B, DSTN, VCL, APOLD1, GALNT1, CCDC80, MARCKSL1, PODXL, PCDH12, TPM4, CAVIN1, TCEAL9, VWF, AUTS2, MDM2, CLU, CFH, CCND1, PKIA, GNG11, LAMC2, CXCL11, FKBP14, DDIT4, FDPS, ARL4A, SMTN, SOX4, IL32, CHST1, DGKH, MYO10, PPDPF, EXT1, HDGFL3, JUP, PBX1, EDN1, CDH13, FGFR1, FNBP1L, EPAS1, PPA1, TP53I11, TGFB1I1, ZMAT3, SLC7A11, MECOM, MFSD2A, ABCB1, ACTN4, LAMC1, EVA1B, SLC24A1, EHD2, CYB5R3, ARL3, DBN1, APOD, TNFRSF4, ITGA1, SSR4, MORF4L2, RCAN2, SMARCA1, THY1, CDC42BPA, TUBB6, PLCB4, HYAL2, NCKAP1, ANO5, FSTL1, CISD1, PGM2L1, BCL6B, ITPKB, SYNPO, PLOD1, THBS1, TMEM263, ARRDC3, FOXC1, SPARCL1, RBMS3, JAG2, ABLIM1, CRIP2, TANC1, ACVRL1, EOGT, PDLIM1, TNS2, FLT1, ELN, F2R, TM4SF1, LRRC32, RAMP2, DCHS1, LDOC1, PLPP3, NES, ACTG1, HMGB3, NREP, A2M, HOPX, EFEMP1, TSLIG3A, PXDN, COL4A1, ANGPT2, CCDC122, PDGFB, CDH11, IGFBP7, CAV2, SEC11C, MTUS1, CEMIP2, TIMP3, CTHRC1, ITGB8, IFI27, FAP, IFITM2, CALD1, LMCD1, BEX3, MANSC1, NR2F1, OCIAD2, MPDZ, FAM171A1, EGR1, ADAMTS9, NCOA7, ARHGEF12, SOCS2, ZNF608, ATP8B1, HIP1, SULF2, LAMA4, AKR1C3, ENAH, CYP39A1, ADAMTS5, IGFBP4, APBB2, GALNT18, CTTN, SELENOW, CD320, LAPTM4B, SLC16A4, C11orf96, MSRB3, LTBP1, JCAD, NET1, RPS27L, ABCG2, SFRP1, FAM241A, ZNF521, CTNNAL1, PNP, TMEM14A, SLC38A5, TJP1, SPARC, ADGRG1, ADAMTS1, PAM, DPYSL3, LRP6, PTPRB, ECI2, TCN2, PTPRG, GOLM1, SHE, HSP90B1, DNM3, IL3RA, MYO6, SLC7A1, SH3D19, PAWR, ID1, FGD5, ELOVL7, HEG1, NUAK1, COL15A1, TSPAN9, PLK2, TFRC, RNASE1, VIM, SLC37A3, MSI2, COL5A2, NQO1, NFIA, PTCHD4, ARHGAP29, HSPA5, TGM2, IER2, RGS3, TM4SF18, RBFOX2, DOCK6, MYEF2, NUCB2, PDGFA, TUSC3, CSRP2, NHSL2, HMGB1, GPRC5B, ITIH5, VWA1, TSPAN5, LAYN, FAM43A, CBX5, PROCR, DUT, RHOC, SPATS2, SORBS2, CAVIN2, TFPI, SASH1, GPX8, ID3, NRP1, PRSS23, PTPRM, NMT2, EGFL7, DUSP23, AMOT, FZD6, MID1, MAOA, TRIM16, RFLNB, RPL22L1, LMO2, TPM1, PERP, RAI14, EMP2, DNAJB4, LOXL2, VAMP5, CCN2, MAGED2, LIMA1, TCIM, DYNLL1, CADPS2, SEC61G, SGCB, TNFSF10, GPR85, GNG12, TAGLN2, CDC42EP1, GRPEL2, MCF2L, DIXDC1, S100A13, KITLG, FKBP10, DLC1, OPTN, CAVIN3, EMP1, SERPINH1, DUSP6, CNN3, POLR2L, NOP16, LSM11, LMNA, CLIC4, FKBP1A, ADGRL4, MPZL2, GJA1, WWTR1, TSC22D1, MAP1B, MXRA7, SLC7A5, DEPP1, FKBP7, SH3BP5, PREX2, NID2, HES1, ZNF827, PGF, LIMCH1, PMEPA1, FAM114A1, CD59, PLCB1, DRC11, LEPR, CLSTN3, ZEB1, INSR, IL17RD, CAV1, GIMAP7, PTPN14, RBPMS, TSPAN13, ENG, TSPAN18, SYNE2, ITGA5, PTPRK, BMP4, KANK1, ECE1, NNMT, ITGB1, IL6ST, ARL4D, PHLDA1, OSMR, NOTCH4, VCAM1, SULT1C4, PLXNA2, CPD, KDELR2, BMPR2, RDH10, MGLL, ADM, SLC38A1, BCAM, KRT10, JAG1, GGT5, LAMB1, NASP, NOS3, TCF7L2, FBLIM1, LOX, LEF1, SNRK, PTGDS, PKIG, RAB13, RAB11A, GBP1, CALCRL, ETS2, H2AZ1, HTRA1, GADD45A, MYL12A, SEC31A, PTK2, PLLP, SLC12A2, RAPGEF5, CALM1, GBP4, BGN, COX7A1, IPO11, C1orf115, PPME1, GRB10, FRZB, YES1, AMOTL1, MT2A, NFIB, AEBP1, PON2

Column: 40246_2025_730_MOESM6_ESM.xls-GSE189175-Unnamed_5
Genes (242): PTK2, TJP1, ADGRL2, AKT3, ATRX, KLHL5, LIMCH1, MEF2C, RNF115, OSMR, IL1R1, ANKRD17, PHLDB2, LRMDA, NR5A2, EPB41L4A, ROCK2, TRA2A, TBC1D5, RERE, PLPP1, NUMB, STAG1, HIPK2, ST6GALNAC3, CNST, VAV3, MRC1, PKP4, BMPR2, ARHGAP26, NTN4, RPH3AL, NEDD9, PLCB1, CNKSR3, PHIP, SYNE1, NRG3, NOSTRIN, JAK1, GPM6A, PLXDC2, HIBCH, PLEKHG1, MCU, NF1, SRSF4, DGKG, SCLT1, HNRNPU, STOX2, GNA14, PEAK1, TCF4, RDX, PTPRM, ODF2L, DHX36, PIP4K2A, SAMD12, PRKCE, INSR, ARHGEF12, BABAM2, CLASP1, LDB2, RALGAPA2, GOLGA4, TBC1D22A, UBR5, GCC2, ANKRD12, PNISR, FAM120B, XAF1, LUC7L3, RNF213, ATRNL1, APBB2, RRBP1, SASH1, STAB1, SNED1, RAPGEF5, EDA, EIF4G3, STAB2, STK3, NCOA1, SBF2, ARID4B, AFF4, ELMO1, CDC42SE2, GSE1, KMT2E, PCM1, IFI16, BAZ2B, VPS13C, SHANK3, PPP6R3, CPQ, TEK, CERT1, SMYD3, ROBO2, TGFBR3, DNASE1L3, PRKCH, BTBD9, SON, WDFY3, ARHGAP29, GPBP1, TFPI, FBXL7, NCOA7, MACF1, CEP350, PPIG, BPTF, PAN3, FILIP1, FRMD4B, DOCK4, MYRIP, TACC1, ITGA9, ST6GAL1, NID1, RB1, UACA, PPFIBP1, CDK17, ANKS1A, VPS13A, CFLAR, EXOC6B, DAAM1, CD36, ACSM3, GSK3B, PARP14, TRIP12, SP100, KALRN, SNX13, AUTS2, WWTR1, ZEB1, MEIS2, RBMS3, NEMF, ASAP1, F8, TOX2, PTPRB, ZBTB46, AFF1, CCSER1, UTRN, ARGLU1, SEC14L1, GRB10, MBD5, CCAR1, PKN2, PRRC2C, AKAP13, STARD13, CHD9, COMMD10, LIFR, NRP1, RBM39, SPAG9, ADGRF5, SLC8A1, BRWD1, RELN, HECW2, PREX2, TTC28, PICALM, OIT3, PDE4D, FLT1, DLC1, MARK3, CEMIP2, DOCK1, RAPGEF2, ARHGEF7, HSPG2, PRKCA, MYO10, RASAL2, CBLB, KIAA1217, FCHSD2, KAT6A, EGFL7, TCF12, BLTP1, ARL15, ERG, VAPA, BTNL9, JMJD1C, DENND4C, FMNL2, ITSN1, AKAP12, SLC9A9, APPL2, ADD3, CYTH1, PTPRG, TIMM23B, SCAPER, NCOA3, APP, SETX, ABCA9, GOLGB1, SFMBT2, SYNE2, PIEZO2, CHST11, FRMD4A, RFX2, VPS13D, WWP1, RARB, SORBS1, TRA2B, TIAM1, HERC1, MS4A6A, AP2A2
